Gene lists read by software from the paper's tables and supplementary files (Rummagene). Names were converted to human gene symbols, whatever the organism studied; row order is not kept.

Genes (1505): FOSL2, SAMD9, XIAP, TICAM1, NXT2, SVIL, LYSMD2, BYSL, ACSL3, KRR1, HLA-F, FLNA, AGO2, AKT3, ISG15, P2RX7, RGS16, GK5, LAD1, EPM2AIP1, MEGF9, UBTD2, PARP10, PGD, CASP7, BIRC2, LAIR1, TYMP, HSD11B1, CD44, SRGAP2, ZNF200, SEC61G, SLC22A4, EIF5, ACOD1, TUBA1A, ALOX5AP, PSPC1, HNRNPC, RBM47, F3, H3-3B, MB21D2, FFAR2, IFI6, IL12B, TRIP10, CISH, MSC, PPM1K, ORM1, MT1A, SLC71A1, TNIP1, RNF138, FGFR1, GRAMD2B, HES4, SEMA4D, CEP43, SIGLEC1, STX12, C17orf58, JADE3, PAG1, ICOSLG, MT1M, RP2, PSME2, TRA2A, MEFV, RELA, PSMD12, MLKL, RNF144B, FSCN1, MAMLD1, NDP, P2RX4, HLX, LY6E, ITPRIP, RPS6KA3, HES1, ANKRD28, SPATA13, GALNT4, NEDD1, APOL2, MIER1, IFIT5, TNFRSF18, TAF13, ADPRM, CCDC117, TOP1, RBBP8, OAS2, S100A12, IL32, AMPD3, UBE2E2, CD55, EMP3, UBN2, A4GALT, CASP8, SQOR, PIM3, TNFAIP3, VRK2, RNF213, CD82, TREM1, P2RY13, MYH11, CGAS, CSRNP2, NSRP1, THBD, MICA, BCL2, CCDC9, TGIF2-RAB5IF, ANXA5, RBBP6, DOT1L, NABP1, FADS1, SLC7A5, TANK, ITPKB, RABGEF1, ZNF189, UBE2E1, NHSL3, SLC41A2, WTAP, CNP, BACH1, ACP2, SMURF1, R3HDM4, B4GALT1, YPEL2, VPS9D1, BMPR2, HMGCR, CSRNP1, PPP2R2A, TLE4, ARID5A, SCRN1, MT1F, IFITM1, G0S2, PDGFRL, XBP1, PSMA6, TRADD, HMGCS1, HCK, GPR132, TMEM39A, CD48, TSFM, ADPRS, HYCC1, CHEK2, KLF9, KIF21B, RFTN1, PLEKHA4, EHD4, TGS1, FGR, MREG, RICTOR, IL4R, GGH, TNFAIP8, NECTIN4, GCH1, KARS1, NFAT5, INSIG2, RETN, P2RY6, CXCR5, MOB3C, S100A3, SPTLC2, RAB21, CLIP1, ADAR, TIMP1, MECP2, HERC5, RPS6KC1, PLA2G4B, TFPI, ALOX5, RO60, QPCT, DPH3, VDR, CLIC1, GPR137B, SLC30A1, IL2RG, ARID5B, STK26, CYBB, FCAMR, IL7, ETV5, NR3C1, NEDD4L, NBPF9, OTUD1, CCL4, CLEC5A, SERTAD1, TNIP2, PARP12, PLAC8, SP140, PHACTR2, TMEM217, SHFL, CCNL1, MICOS10-NBL1, KCNJ15, SCN1B, TGM2, MAPKAPK2, TAP1, UST, GTPBP4, CDC42EP2, BCL2A1, UGDH, MCTP1, IL15RA, AK4, DNAJC3, RIPK1, PMAIP1, IRF2BPL, LACTB, WNT5B, FLOT1, RMI2, SLC25A37, GREM1, ZBTB43, MAP3K5, ATP2C1, ACO1, SDC2, STX17, CYP51A1, TIFA, SAR1A, DTX2, AZIN1, NEDD4, TMEM229B, XAF1, ADAM17, IBTK, ACOT9, PLD1, ACSL5, SEMA3C, TRIM56, CREM, MET, ACOX3, CRIM1, NCF1, UBE2N, EBI3, ADGRE1, RIGI, RBM4, CEMIP, CTTN, DENND5A, CMPK2, HELZ2, GMPR, CEP19, HNRNPLL, CD38, ENTPD7, IL1A, LCP2, ADA, C3orf38, CTNNA1, OGFR, WDFY1, MANF, SP110, BACC1, RANBP3L, RRAD, IFI27, SLC1A3, PALM2AKAP2, SLC8A1, GPBP1, SPAG9, DHX58, CXCL10, AGTRAP, ANKLE2, RHCG, NFKBIB, TP53BP2, MRTFA, DNAAF1, FAM177A1, ARHGEF10L, PLAAT4, SERPINA1, SQLE, BCAR3, TNFAIP2, NCF2, RAB33A, KDM7A, PKIG, CEBPB, FCGR1A, IFIT3, MLLT6, PML, GXYLT2, C2, IRF2, ARHGEF11, ARHGAP10, GAB2, LILRB4, SOS1, RAB12, PDE4DIP, CD58, PTGES, SEH1L, POLR3D, NDUFC2-KCTD14, LILRA5, CXCL2, SP100, NDST2, MIA3, PLEKHF2, ELF4, NOLC1, C1orf54, JAZF1, FICD, GRWD1, PSD3, ERICH1, WDR1, NFE2L3, LILRB1, TP53INP2, TMEM150B, BCL3, REV3L, MAP4K5, TIPRL, DENND4A, GMEB2, DNAJB5, ACTR3, SLC1A2, B4GALT5, CBX4, TBC1D9, RAP2C, NAV1, USP42, CCL5, TNFAIP6, TENT4A, SMCHD1, ELK3, RASSF4, NAB1, DDX60, AGFG1, CASP5, SESN3, PCGF5, ITGAV, KCNA3, RETREG1, SH2D3A, SLAMF1, HDGFL3, TVP23B, CCL2, FXYD2, HAPLN3, NR4A3, CDC73, SAXO6, BID, FAM107B, NDUFC1, DHX15, SLC11A2, SGTB, SFPQ, SGPP2, NUMB, PHACTR4, TJP2, PTGIR, NECTIN2, TMOD2, PNO1, MX1, PLGRKT, MRPL14, TXN, MIDN, APOBEC3A, CHMP4B, PLEK, SLFN5, GK3, DLL1, EIF1B, CCSER2, TRIM26, CCL23, AGRN, SMAD1, CCL18, MTHFD2, HIVEP3, NXF1, IRAK2, BST2, EIF3J, CFB, TRIM38, N4BP1, ZNF503, JDP2, DUSP2, POC1B, TLDC2, GNB4, DYRK3, TIPARP, TNFSF18, SIAH2, TSC22D3, NME1-NME2, CCNJ, PARP11, IDI1, UAP1, MAML2, KIAA1958, APOL3, ZBTB17, PDPN, RHOF, STRIP2, MT1E, SELENOI, NFKBIA, ABTB2, SOCS3, RAB29, RND1, NAPA, C1orf122, MT1X, MFSD2A, FNDC3B, ABCA1, CPD, TNIP3, IFI35, CYB5R3, UBE2Z, RNF19B, SNX20, FLT1, DNAJB4, UBE2J1, PIM2, SRP19, BMP6, BRAF, GPR84, PLEKHG2, MMP7, SESN2, GHRL, TXLNB, MAP3K7CL, RAB24, CKAP4, NPPA, CYLD, ACTA2, JAG1, SEC24A, LIMK2, NOL4L, GNPNAT1, GLT1D1, FGD2, MAP1LC3A, KCTD12, MMP2, S100A9, LYN, FOSL1, PLAUR, ABHD17C, SNN, SERPING1, SERPINB1, KDM6B, RIPK2, QSOX1, CDC42SE1, TDRD7, NFKB1, RILP, UPB1, MYOF, ACSL4, ITGB8, FUBP1, TEX30, GK, DNAJB9, METTL1, SPPL2A, PRKCH, PSMB9, DDX47, NDUFA9, CD300E, LTBP2, CXCL11, EMD, BLZF1, ABCC1, CSTF3, CFLAR, PTGS2, FAM8A1, SMS, HRH2, SLC7A11, LMNB1, ATXN7L1, MAP3K13, IFNGR2, RBM17, RGL1, NT5C2, ACHE, SLCO4A1, TLR1, PSMA4, PKD2, HUWE1, SERPINE1, PLEKHO1, LGALS2, ATF5, TNFSF15, ARMCX1, PTPRJ, LARP1B, RTP4, PLK3, CA12, PTPN12, CCL20, EIF1, PDSS1, CEACAM4, CPT1B, MCEMP1, TMEM176B, PARP14, CLEC2D, ZC3H12C, FDPS, CDK6, FMO5, SMCO4, TMEM123, SRFBP1, ASNS, ACAT2, NUPR1, ANKRD22, TTC39B, SLC25A32, ST8SIA4, CD70, RBM43, FCAR, SRXN1, PTPN2, CYRIA, DUSP1, CD93, ANKRD33B, STING1, SFT2D2, CDC42EP4, MMP14, CMTR1, ZHX2, SAMTOR, MAPK6, ECPAS, DRAM1, APOL6, CCNYL1, VILL, DTNB, USP15, SAMSN1, SLC43A2, TSC22D1, PANK2, TASOR2, MTF1, JAK3, DHRS13, ETS1, USP18, PLAGL2, FADS2, ZFP36, RABGAP1L, TAP2, NIPAL4, C1S, PHF11, SLC37A3, ATP13A3, MRPS24, C19orf12, NCR1, FOXP1, PDCD1LG2, ISG20, CD40, CHI3L2, MAK16, SURF4, PPP3CC, UPP1, SLC43A3, ACSL1, RAB39A, HNRNPM, CD109, GNG10, CH25H, PLAGL1, PANX1, GLS, MATK, CDKN2D, CCR5, PIK3R5, POGLUT1, CEMIP2, GNAI3, TNFRSF8, MOV10, ZNG1B, FAM20A, RTCB, IRF7, CHST7, RRBP1, MGAT2, SLC2A3, PATL1, STAT5A, SMIM3, GJB2, C19orf38, TTC4, IER2, PTP4A1, LDLR, TBK1, DESI1, LY75-CD302, CXCL3, SELENOK, SYT17, PIM1, DSE, KCNE5, SYT11, TBC1D30, FYTTD1, PSMA3, FLVCR2, IL17RA, ILF2, PNRC2, STOM, TLNRD1, TNFSF9, HSPA6, RAPGEF2, BRCA2, MAP4, KMO, CHI3L1, TFRC, TMEM71, PRXL2C, MSMO1, ELK1, TMEM176A, ORAI1, SPINK1, CCR2, CDK14, MAP7, CCR7, SLC39A13, BCL2L11, PC, ABL2, CCL7, RIF1, ZBTB10, LAP3, RTN4, ADSS2, TLE1, TCF4, MCOLN2, UGCG, CCND3, MAP2K3, MSN, OTUD4, FRAT1, HESX1, GPATCH4, REC8, LILRB3, PIK3AP1, ARHGEF2, RAB5A, ALDH2, GGT5, MMP9, CCL19, RSAD2, PLSCR1, PAXIP1, DNAJA1, KPNB1, FOXO3, SMG7, PNRC1, AQP9, GTF2B, MAD2L2, BCL9L, MYO1E, TNFRSF9, RHEBL1, INSIG1, PPRC1, ETV6, PIP5K1A, IL1R1, GADD45A, N4BP2L1, TTC38, MT1H, NCK2, SIGLEC10, APOBEC3G, CYTH4, SEMA4B, ZC3HAV1, CHMP5, C1QB, SDC4, DUSP6, SH3PXD2B, GADD45B, TRIM14, MED13, MBNL1, ETS2, TNFSF8, PM20D2, ARL5B, SREBF2, LAMP3, DCP1A, BCL2L14, SLC39A8, CCM2L, SMAD7, SLC11A1, BTG3, CLEC4E, CBLN3, ICAM1, ATP2B1, RUNX1, NOD1, CLINT1, NAA15, VAMP5, CSTA, PNPT1, ZFR, NRBP1, LGALS3BP, FUT4, IL1RN, IRF9, AIM2, ANTXR2, COXFA4L3, KLF6, VAV1, SMG9, GBP2, STAT1, BTBD19, NRIP3, PDGFA, IL2RA, GRAMD1A, RNF145, RIN2, USP11, POU2F2, LILRB2, ZNRF2, PVR, OSR2, DMXL2, ADARB1, LY75, IFITM3, STK17A, EML4, ARHGAP31, SMAP2, STEAP3, RNF122, S100A8, NUB1, MTHFS, DDX60L, BMAL2, CD276, TARP, BMP1, GPR31, SLC16A10, KCNN4, ZNF821, NCR3LG1, ZNF684, TNFSF10, FAS, IFFO2, TRIP12, SLC16A7, VEGFA, NEURL3, POGLUT3, STX4, RIPOR2, RBM7, FDFT1, PRELID1, FNBP1, UBE2L6, FILIP1L, GBP5, SELENOM, NMI, LRRC59, STARD4, HK2, PFKP, OGFRL1, OLR1, JAK2, ADAMTS14, LIG4, CD274, IL4I1, DEK, PPP1R3B, GBP1, INHBA, ADORA2A, FIGNL1, MBOAT7, RAP1B, BAALC, COA1, PSMA2, SINHCAF, SRP68, SLC9A8, USP6NL, LYRM1, PPIF, PPP1R18, SEC61B, MNDA, PLA2G4A, VASP, RNF144A, PPA1, CCL8, FSD1L, TNFRSF4, ITPRIPL2, URGCP, RAB8B, DTX3L, TMEM268, ZNF697, LRCH1, RAB13, HSH2D, BEST1, NINJ1, RELB, PTGER2, SLCO3A1, SIK3, CARM1, ITGA5, GALNT3, IFI44, TMEM35B, BARD1, TOR1B, SERPINB8, RNF114, C3, DNAJB6, LRRFIP2, SNAI1, ABI1, GIMAP4, TGFA, CYP7B1, POLR1F, SSTR2, LRP12, IL21R, PSEN1, C4orf33, RHOC, BCL6, LILRA3, IDO1, DDX52, FXYD6, SAV1, RHBDF2, SLC2A6, IL27, ADNP2, IL10RA, ASAP1, VNN1, LONRF1, CKB, IL6ST, ZSWIM4, RASGRP1, SPATS2L, SNX10, CLEC6A, LITAF, CCL3, NIBAN2, BHLHE41, TUBB2A, EXOSC9, XRN1, ELL, CHSY1, EOGT, RBBP9, HTRA1, FPR1, RBCK1, ALCAM, LSS, CPAP, SP140L, PTAFR, RNF115, TBC1D22B, BANP, EPOP, BAG3, HIF1A, ZMYND8, SKIL, CSGALNACT1, FAM168A, UBE2S, ZNF207, NLRC5, EZH2, WARS1, CLDN23, RBM22, IFIT2, CDK16, RHBDD2, EMP1, SAMD4A, TENT2, MSANTD3, TLR2, EEF1AKMT3, RASSF5, SMPDL3A, PFKFB3, IFI44L, MDP1, TRIM34, RNF11, TNFRSF10A, NIBAN1, ETV3L, VIM, DYNLT1, RUFY3, CDYL2, ACP3, SGMS2, AMIGO2, MICB, MFN1, RBMXL1, SLAMF7, PRKAG2, MAP4K4, CCL24, PABIR3, CBX6, CREB3, FCGR2A, ALDOC, KHDRBS1, MARCKS, MAFF, CSNK1G1, MVB12B, KLF4, CDK17, SLC7A7, NRP2, IER3, PTPN1, TUBB6, LILRA1, FNIP2, ARL8B, ID2, CXCL13, BAZ1A, CUX1, STOML1, CYP27B1, CMC2, PLB1, ATP10A, TSHZ3, NRAS, SMG1, SSB, GRB10, RHOH, ELOVL5, UGP2, HS3ST3B1, MT2A, CLU, BTG1, KCNMB1, BATF3, EPSTI1, LRG1, NR1H3, YME1L1, IL6, PIWIL4, LRRK1, CAPN2, CHCHD7, UBALD2, CPEB2, TFEC, STX11, ZNFX1, LAMB3, SUSD6, SDE2, LYRM4, STAT3, SERPINB2, ATP1A1, NT5C3A, CLCF1, RTN2, IER5, RGS2, ARFGAP3, TLK2, ITPKC, TMEM63B, GCLM, FMNL3, RDX, AMOTL2, APOL1, ABTB3, CXCL1, ZCCHC2, NUP160, ZMIZ2, DCUN1D3, EXT1, PDLIM7, NOP16, PHF21A, SAMD10, CSF2RB, PI4K2B, CASP4, STK3, NFKBIE, PELI1, ATF3, DOCK4, DLD, CLIP2, ARAP2, SPATC1, AEBP2, RCN1, NCS1, AIFM2, MT1G, OASL, VPS37C, AEN, ZMYND15, BLVRA, EPB41L3, TMEM140, RNF19A, SERPINB9, SOCS1, ZNF654, MVD, SBNO2, NBR1, VCAN, IGFBP4, SLC7A1, ZBTB32, SYNE3, MASTL, GPC4, AP5B1, GTPBP1, SCO2, DDIT4, EIF2AK2, MED13L, FUS, RAD9A, HERC6, TRIM8, LRRC32, TNF, BCL2L13, HSCB, ACKR1, TRIM25, H2BC21, DDX21, ENPP2, C22orf23, MYO10, BIRC3, C1orf21, NKG7, CXCL5, IFITM2, ALG2, GOLT1B, KSR1, PPP1R15B, ADCY7, FANCA, IRF8, CSRP2, TRIM5, TREX1, NPTN, ZCCHC10, OPTN, MACF1, RUBCNL, NAA25, MICAL2, MFHAS1, TRAF1, MRPL32, MAP3K8, ITPR2, DSC2, MX2, MVP, CDKN1A, JMJD7, NUP62, BATF, AGPAT5, AZI2, CIMAP1B, MYD88, IL10, ETV7, HCAR3, TFG, FTH1, DHCR24, SPHK1, PNP, EDEM1, IKBKE, KYNU, CSF3, PLEKHM3, MYO1G, PEA15, TNFSF13B, BASP1, PPP1R15A, SLC26A2, NFKB2, CASP1, UBXN2A, TMEM62, MICALL1, JUNB, JUP, CHST2, FYN, MARK3, ACTB, TAF1B, SPRED2, CSF1, PSTPIP2, GOLGA4, OAS3, SELENOS, GBP3, FBXO6, RYBP, ANPEP, TRAF3IP2, DNTTIP2, MMP19, IDO2, SMARCA5, DHCR7, RUNX3, KIFC3, IL23A, TNPO1, LPAR1, IL18, PHLDB1, ACTN1, CLEC4D, SLC25A28, CCRL2, ECE1, IL1RAP, IFIT1, SPARC, TXNL4B, TRIM21, BATF2, MXD1, GPR157, SRD5A1, NFE2L1, MT1HL1, TMBIM1, PIGX, DDX3X, TLR8, CALHM6, YRDC, PTX3, FPR2, NOCT, HSPA13, DPYSL2, TRIM22, ASPHD2, MAOA, TYSND1, CLIC4, LMO4, AIDA, ZFAND2A, FLOT2, JARID2, TRAFD1, SRC, PPP2CB, FERMT2, RUBCN, HELB, ARNT2, TMEM132A, MYC, SRGN, DAPP1, PSMB8, ADAM11, BTN2A1, NUDCD1, SNX9, IFIH1, SPACA6, KANK1, ETV3, ZC3H12A, SLC16A6, MPZL1, EREG, PCNX1, SAMD9L, CUL1, TNFRSF1B, C1RL, NCOA7, H3-5, C21orf91, DUSP5, NUAK2, RILPL2, STAT4, ELOVL7, PLTP, TMEM106A, CCDC200, LILRA4, PDE4B, CD72, MMP10, SLC31A2, FPGS, STARD8, ZP3, ORAI2, SLC6A12, PRPF3, REL, PTGER4, TBX19, NLRC4, BZW1, C1R, C1QTNF1, PLA2G4C, CCDC71L, CTNNB1, CBR3, CAMK1G, LDLRAD3, GCA, PARP9, EAF1, SASH1, CD80, PITPNB, IL15, KIAA0040, GBP4, RUNX2, GABPB1, GTPBP2, ACVR1B, SH2B2, HAMP, GSN, COX20, DEPP1, ADAMDEC1, NAMPT, PPP4R2, THEMIS2, KBTBD2, KCNJ2, IRF1, MARCKSL1, CTNNBL1, TBC1D17, GNA15, CD83, NUP188, IL7R, PFN2, TRIM36, BTG2, ELMO2, NFKBIZ, ANXA1, TARS1, BAG1, TMPRSS13, TAPBP, WBP4, LAMC1, CXCL8, STAT2, TSPAN33, IL1B, ST3GAL4, PLEKHG3, TNFRSF10D, AKAP7, TRANK1, EZR, CITED2, KDM6A, ZNF267, NBN, GPD2, TNIK, CMTM6, CXCL9, ADPRH, EHD1, DIP2B, AFF4, TPM4, ST3GAL2, PDE4D, C5orf15, SOD2, MCL1, OAS1, RNF149, HIVEP2, HCAR2, PRDM8, HIVEP1, ADGRE2, SLC38A5, SPSB1, TRA2B, USP12, ZNF277, NANS, ADM
Column: NIHMS896444-supplement-2.xlsx-Sheet1-Gene
Caption: 1c and 1d; complete list of genes in all six classes is provided in **Supplementary Table 1**

Paper: PMC5605457
